Gene lists read by software from the paper's tables and supplementary files (Rummagene). Names were converted to human gene symbols, whatever the organism studied; row order is not kept.

Genes (9): ABCB11, APOA5, APOC1, CDKAL1, CDKN2B, CETP, GCKR, LPL, NT5C2
Column: 41598_2021_Article_81940.nxml--Gene
Caption: with the metabolically unhealthy phenotype in models 1 and 2 are shown in Tables **2-1**  Representative SNPs identified by GWAS among the significant loci for model 1 (MHNW versus MUHNW) and model 2 (MHO versus MUHO)2–1. MHNW (control) versus MUHNW (case)GCKRABCB11CDKAL1LPLCDKN2BNT5C2APOA5CETPAPOC12–2. MHO (control) versus MUHO (case)

Paper: PMC7838176
